Paper: PMC9325493
Source: Rummagene, which extracts columns of genes from supplementary tables. Genes are given as human symbols even where the study used another organism, and not in the table's order.

Column: MEC-31-3286.nxml--Gene
Caption: between resolvers and nonresolvers (resolvers =0.051 ± 0.10; nonresolvers 0.024 ± 0.059, p = .**3**)  Results of a GWAS and Weir and Cockerham's F ST (Weir & Cockerham, 1984) investigation into the association of SNPs with the ability to resolve Chlamydia infectionTLR5TOB2LAAO‐likeSEC31ASTAT2Upstream IFNγOCA2lncRNAPATZ1EIF4ENIF1C12orf4RAD51AP1RAB35HSD3B7STX4SERPINE1RBFOX1UCN3
Genes (15): EIF4ENIF1, FERRY3, HSD3B7, OCA2, PATZ1, RAB35, RAD51AP1, RBFOX1, SEC31A, SERPINE1, STAT2, STX4, TLR5, TOB2, UCN3

Column: MEC-31-3286-s001.xlsx-Supplementary_Table_3-Unnamed_6
Caption: used to identify start and stop codon sites and splicing locations between exons (Table **S1**)  Table S1‐S4  Click here for additional data file
Genes (1220): A2M, ABCC9, ABI1, ABL1, ABR, ACIN1, ACKR1, ACKR2, ACKR4, ACOD1, ACP6, ACSBG1, ACTN1, ACTR2, ACVR1B, ACVR2A, ADA, ADAM10, ADAM15, ADAM17, ADAM9, ADAR, ADCY7, ADD1, ADD2, ADIPOQ, ADORA1, ADORA2A, ADTRP, AGBL5, AGER, AGPAT5, AHSP, AICDA, AIF1, AIMP1, AKAP13, AKIRIN1, AKT1, ALOX15, ALOX5, ALPK1, AMPD3, ANGPT1, ANKRD17, ANXA1, ANXA3, AOC1, AP1G1, AP3D1, APCS, APOD, APP, APPL2, AQP3, ARG1, ARG2, ARHGEF7, ARID4A, ARIH2, ARMC6, ARRB2, ASXL1, ATAD5, ATG5, ATG7, ATP11C, ATP5IF1, AXL, AZI2, B2M, BABAM1, BACH2, BAG6, BAK1, BANK1, BAP1, BATF, BATF3, BCL10, BCL2L11, BCL3, BCL6, BLK, BLOC1S6, BMI1, BMP4, BMP6, BMPR1A, BNIP3, BRAF, BST1, BTK, BTLA, C1QB, C1QBP, C1R, C1S, C2, C3, C3AR1, C4A, C5, C5AR1, C5AR2, C6, C7, C8A, C9, CACNA1C, CACNA1F, CACNB3, CACTIN, CADM1, CALCOCO2, CALCR, CALR, CAMK1D, CAMK4, CAMSAP2, CARD11, CARD9, CASP8, CASP9, CAV1, CBFA2T3, CBFB, CCDC134, CCDC88B, CCL17, CCL20, CCL21, CCL22, CCL24, CCL25, CCL26, CCL28, CCN3, CCN4, CCNB2, CCND3, CCR1, CCR10, CCR4, CCR6, CCR7, CCR8, CCR9, CCRL2, CD101, CD151, CD160, CD180, CD19, CD200, CD226, CD244, CD247, CD248, CD276, CD28, CD36, CD38, CD3E, CD4, CD40, CD40LG, CD47, CD70, CD74, CD79A, CD79B, CD81, CD8B, CDC20, CDC37, CDC42, CDC42EP2, CDC73, CDIN1, CDK13, CDK6, CDKN1A, CEBPA, CEBPE, CEBPG, CFB, CFD, CFP, CH25H, CHD2, CHD7, CHRNA4, CHRNB2, CIAO3, CIAPIN1, CIB1, CLCF1, CLDN18, CLEC4E, CLPTM1, CLU, CMKLR1, CMTM3, CMTM7, CNN2, CNOT4, CNR2, CNTFR, COCH, COL3A1, COLEC11, COLEC12, CORO1A, CREB1, CREBRF, CRIP2, CRK, CRKL, CRTAM, CSF1R, CSF2RA, CSF3, CTLA4, CTNNBIP1, CTNNBL1, CTPS1, CTR9, CTSC, CTSE, CTSH, CUEDC2, CUL4A, CX3CL1, CX3CR1, CXCL10, CXCL11, CXCL12, CXCL14, CXCL8, CXCL9, CXCR3, CXCR4, CXCR5, CXCR6, CYBA, CYLD, CYP26B1, CYP27B1, CYSLTR1, DAB2IP, DAPK1, DAPK2, DAPK3, DBH, DCAF1, DCAF15, DCLRE1C, DCST1, DCSTAMP, DDIT4, DDOST, DDX1, DDX21, DDX41, DENND1B, DHCR24, DHPS, DHTKD1, DHX36, DHX58, DLG1, DLG5, DLL1, DLL4, DMTN, DNAI4, DNAJB9, DNASE1, DNASE1L3, DNASE2, DOCK1, DOCK2, DPEP1, DPP4, DRD2, DRD3, DRD4, DTX1, DUSP1, DUSP10, DYRK3, DYSF, EBI3, EDA, EDNRB, EEF2, EFNA2, EFNB3, EGR1, EGR3, EIF2AK1, EIF2B2, EIF2B3, EIF2B5, EIF4E, EIF6, ELANE, ELF1, ELMOD2, EMILIN1, EML1, EMP2, ENDOU, ENPP1, ENPP2, ENPP3, EOMES, EP300, EPAS1, EPB42, EPG5, EPHA2, EPHB3, EPHB6, EPO, EPOR, EPRS1, EPS8, EPX, ERAP1, ERBB2, ERBIN, ERCC2, EREG, ETS1, ETV6, EVL, EXO1, EXOSC3, EXOSC4, EXOSC5, EZR, F11R, F2RL1, F7, FAM107A, FANCD2, FARP2, FAS, FASLG, FASN, FAXDC2, FBN1, FBXO32, FBXO38, FBXO7, FBXO9, FBXW7, FCER1G, FCN1, FCRLB, FER, FES, FFAR2, FFAR3, FGA, FGB, FGF10, FGL2, FGR, FIBIN, FKBP1B, FLCN, FLI1, FLOT1, FLOT2, FLT3, FLVCR1, FOS, FOXE1, FOXF1, FOXJ1, FOXL1, FOXN1, FOXP1, FSHB, FST, FSTL3, FUT9, FYN, FZD4, FZD5, FZD7, FZD9, G6PD, GAB2, GABRB3, GABRG2, GALNT2, GAS6, GATA1, GATA2, GATA3, GBF1, GCH1, GFI1, GHR, GLI3, GLMN, GLO1, GOLPH3, GOT1, GPAM, GPATCH3, GPC3, GPER1, GPLD1, GPNMB, GPR15, GPR17, GPR18, GPR183, GPR55, GPR75, GPR83, GPS2, GPX1, GRAMD4, GRN, GSN, HAND2, HAS2, HCLS1, HELLS, HES1, HEXIM1, HFE, HHEX, HIF1A, HK1, HLX, HMCES, HMGB1, HMGB2, HMGB3, HNRNPU, HOXA3, HOXA5, HOXA7, HOXB3, HOXB4, HOXB6, HOXB7, HPX, HRAS, HRH1, HSD3B7, HSP90AB1, HSPA9, HSPD1, HYAL2, ICOS, IDE, IFIH1, IFT54, IGF1, IGF1R, IGF2, IHH, IKBKE, IKZF1, IKZF3, IL10, IL11RA, IL12A, IL12B, IL12RB2, IL15, IL17A, IL17D, IL17RA, IL17RB, IL17RC, IL17RD, IL17RE, IL18, IL1B, IL1R1, IL1R2, IL1RAP, IL1RN, IL20, IL20RB, IL21, IL21R, IL23A, IL25, IL2RB, IL2RG, IL33R, IL36R, IL36RN, IL38, IL4, IL4R, IL5, IL5RA, IL6, IL6R, IL6ST, IL7, IL7R, ILF2, ILRUN, IMPDH1, INHBA, INPP5D, IPO7, IRAK1, IRAK1BP1, IRAK2, IRAK3, IRAK4, IREB2, IRF1, IRF2, IRF2BP2, IRF5, IRF8, IRS2, ISG20, ITCH, ITFG2, ITGA1, ITGA4, ITGA6, ITGAL, ITGAM, ITGAV, ITGAX, ITGB1, ITGB2, ITGB3, ITGB7, ITK, ITM2A, ITPKB, JAG1, JAG2, JAGN1, JAM2, JAM3, JAML, JARID2, JCHAIN, JUN, JUNB, KAT2A, KAT6A, KAT7, KAT8, KCNAB2, KCNJ8, KCNN4, KCP, KDELR1, KIF5B, KIT, KITLG, KLF10, KLF4, KLF9, KLHL6, KLK5, KLK7, KLRK1, KMT2A, KMT2E, KMT5C, KYNU, L3MBTL3, LAMP1, LAT2, LAX1, LBR, LCP1, LCP2, LDB1, LDLR, LEF1, LEO1, LEP, LEPR, LFNG, LGMN, LGR4, LIF, LIFR, LIG4, LMBR1L, LMO4, LOX, LOXL3, LPXN, LRCH1, LRRC17, LRRC19, LRRC32, LRRK1, LSM14A, LTB, LY86, LY96, LYAR, LYN, LYST, MAD1L1, MAD2L2, MADCAM1, MAEA, MAFB, MALT1, MAML1, MAP2K1, MAP3K14, MAP3K7, MAPK1, MAPK14, MAPK3, MAPK8IP1, MAPKAPK2, MAPKAPK3, MARCHF1, MARCHF7, MASP2, MAVS, MBL2, MCM3AP, MCOLN2, MCU, MED1, MEF2C, MEIS1, MEIS2, MERTK, METTL3, MFAP5, MFHAS1, MFNG, MID2, MIF, MITF, MIXL1, MKNK2, MLLT3, MMP14, MMP21, MMP28, MMP8, MOSPD2, MOV10, MPO, MPP1, MRC1, MS4A1, MS4A2, MSH2, MSH6, MSMP, MSN, MSRB1, MST1, MSTN, MTDH, MTURN, MUL1, MYB, MYD88, MYH9, MYO18A, MYO1C, MYO1E, MYOD1, MYSM1, MZB1, NBEAL2, NBN, NCAPH2, NCBP3, NCK1, NCK2, NCKAP1L, NCOA6, NCSTN, NDFIP1, NDRG1, NFAM1, NFAT5, NFATC2, NFE2L1, NFE2L2, NFKB2, NFKBIL1, NFKBIZ, NHEJ1, NKX2-3, NKX2-5, NLRC3, NLRP1, NLRX1, NMI, NOD1, NOD2, NONO, NOP53, NOS2, NOS3, NOTCH1, NOTCH2, NPAS4, NPLOC4, NR1D1, NR1H3, NR1H4, NR3C1, NR4A3, NRROS, NSD2, NTRK1, NUDT21, NUP85, OAS1, OAS2, ONECUT1, ORM1, OSMR, OSTM1, OTOP1, OTUD4, OTUD7B, OTULIN, OXSR1, P2RY12, P4HTM, PABPC4, PADI2, PAFAH1B1, PAG1, PARK7, PARP3, PATZ1, PAWR, PAX1, PAXIP1, PBX1, PCBP2, PCID2, PDCD1, PDCD2, PDE12, PDE1B, PDE4B, PDE4D, PDGFB, PDGFRA, PECAM1, PELI1, PGLYRP4, PGM3, PHB1, PHLPP1, PHPT1, PIANP, PIAS3, PIBF1, PICALM, PIGR, PIK3AP1, PIK3CD, PIM1, PIR, PITX2, PKN1, PKNOX1, PLA2G10, PLA2G1B, PLA2G2F, PLA2G6, PLA2G7, PLCB1, PLCG1, PLCG2, PLCL2, PLEK, PLEKHA1, PLG, PLP2, PLSCR1, PNP, PODXL2, POLB, POLR3A, POLR3B, POLR3C, POLR3D, POLR3F, POU2F2, POU4F1, PPARG, PPARGC1B, PPP2R1A, PPP3CB, PRDM1, PRDX1, PRDX2, PRDX3, PREX1, PRF1, PRG4, PRKAR1A, PRKCA, PRKCD, PRKCQ, PRKCZ, PRKD2, PRKDC, PRLR, PRMT1, PRR7, PRRC2C, PSEN1, PSMA1, PSMB10, PSMB4, PSMB9, PSME1, PSPC1, PTAFR, PTGER4, PTK2B, PTN, PTPN2, PTPN6, PTPRJ, PTPRQ, PTPRS, PTPRZ1, PTX3, PUM1, PUM2, PURA, PUS7, PYDC1, PYGO1, RAB10, RAB11FIP2, RAB27A, RAB29, RAB33A, RAB35, RAB3B, RAB3C, RAB4A, RAB6A, RAB7B, RAB8B, RABGEF1, RAC1, RAC2, RAF1, RAG1, RAG2, RAPGEF2, RARA, RARG, RARRES2, RASAL3, RASGRP1, RASSF2, RB1, RBCK1, RBFOX2, RBM14, RBM15, RBM47, RBP1, RBPJ, RC3H1, RC3H2, RELA, RELB, REST, RET, RFTN1, RGCC, RHBDD3, RHOH, RIGI, RIOK3, RIPK1, RIPK2, RIPOR2, RLIG1, RNASEL, RNF125, RNF216, RNF26, RNF41, RO60, ROCK1, ROGDI, ROMO1, RPS17, RPS6KA3, RPS6KB1, RRAS, RSAD2, RTKN2, RTN4, RUNX1, RUNX2, S100A14, S100A8, S1PR1, SAMHD1, SART1, SART3, SASH1, SASH3, SATB1, SBDS, SBNO2, SCAP, SCARB1, SCG2, SCIN, SCRIB, SDC4, SEC14L1, SELE, SELENOK, SELENOS, SEMA4A, SEMA7A, SENP1, SERINC3, SERINC5, SERPINE1, SFPQ, SFRP1, SFRP2, SFTPD, SH2B2, SH2B3, SH2D1A, SH3KBP1, SH3PXD2A, SHB, SHFL, SHH, SHLD2, SHMT2, SHPK, SIAE, SIGIRR, SIN3A, SIRT1, SIX1, SIX4, SKAP1, SKIC8, SKIL, SKP2, SLA2, SLC11A1, SLC11A2, SLC12A2, SLC25A38, SLC26A6, SLC37A4, SLC46A2, SLC4A1, SLC7A11, SLC7A2, SLC8B1, SLC9B2, SLIT2, SLIT3, SMAD3, SMAD5, SMAD6, SMAD7, SMPDL3B, SNX10, SNX4, SOCS5, SOS1, SOX11, SOX13, SOX30, SOX4, SOX6, SOX9, SP3, SP7, SPHK1, SPI1, SPIB, SPN, SPPL2A, SPPL2B, SPPL3, SPTA1, SRC, SRF, STAP1, STARD7, STAT1, STAT2, STAT3, STAT6, STING1, STK10, STK11, STK3, STK39, STK4, STOML2, STX4, STX7, STX8, STXBP1, STXBP3, STXBP4, SUCNR1, SUPT6H, SUSD4, SWAP70, SYK, SYNCRIP, SYT11, TAFA3, TAFA4, TAL1, TAP1, TAP2, TARBP2, TBK1, TBX1, TCF21, TCF3, TCF7, TCIRG1, TCTA, TEC, TENT2, TESC, TET2, TFAP4, TFE3, TFEB, TFRC, TGFB1, TGFB2, TGFB3, TGFBR1, TGFBR2, TGFBR3, THBS1, THBS4, THEMIS, THOC1, THOC5, THRA, THY1, TICAM1, TIGIT, TIPARP, TIPE2, TIRAP, TJP2, TKFC, TLR10, TLR2, TLR3, TLR4, TLR5, TLR6, TLR7, TLR8, TLR9, TMBIM6, TMEM106A, TMEM131L, TMEM178A, TMEM98, TMOD3, TNF, TNFAIP1, TNFAIP3, TNFRSF11A, TNFRSF21, TNFSF10, TNFSF11, TNFSF12, TNFSF13B, TNFSF14, TNFSF15, TNFSF8, TNFSF9, TNIP1, TNIP2, TOB2, TOLLIP, TOP2A, TOPORS, TOX, TP53, TP53BP1, TPO, TRAF2, TRAF3, TRAF6, TRIB1, TRIM10, TRIM11, TRIM13, TRIM14, TRIM15, TRIM26, TRIM28, TRIM32, TRIM35, TRIM59, TRIM62, TRIM8, TRPM2, TRPM4, TSPAN2, TSPAN4, TSPAN6, TTBK1, TTC4, TTC7A, TTLL12, TUSC2, TUT4, TWSG1, TXK, TXLNA, TYR, TYRO3, TYROBP, UBASH3A, UBASH3B, UBD, UBE2K, UBQLN1, UFD1, UMOD, UNC13D, UNC93B1, UNG, USP15, VAMP3, VAMP7, VAMP8, VAV1, VAV3, VCAM1, VEGFC, VEGFD, VIM, VPS26B, VPS33A, VPS33B, VSIG4, VSIR, VTCN1, VTN, WASF2, WASL, WDFY1, WDR1, WNK1, WNT1, WNT10B, WNT2B, WNT3A, WNT4, WNT5A, XBP1, XCR1, XRCC5, XRCC6, YTHDF1, YTHDF2, ZAP70, ZBTB1, ZBTB16, ZBTB22, ZBTB46, ZBTB7A, ZBTB7B, ZC3H12A, ZDHHC1, ZEB1, ZFAT, ZFP36, ZFP36L1, ZFP36L2, ZMIZ1, ZMPSTE24, ZMYND11, ZNF335, ZNF385A, ZNF580, ZP4, ZYX

Column: MEC-31-3286-s001.xlsx-Supplementary_Table_4-Unnamed_8
Caption: used to identify start and stop codon sites and splicing locations between exons (Table **S1**)  Table S1‐S4  Click here for additional data file
Genes (1058): A2M, ABI1, ABL1, ABR, ACIN1, ACKR2, ACKR4, ACOD1, ACP6, ACSBG1, ACTN1, ACTR2, ACVR1B, ACVR2A, ADA, ADAM10, ADAM15, ADAM17, ADAM9, ADAR, ADCY7, ADD1, ADD2, ADGRG3, ADIPOQ, ADORA1, ADORA2A, ADTRP, AGER, AGPAT5, AICDA, AIF1, AIMP1, AKAP13, AKIRIN1, AKT1, ALOX15, ALOX5, ALPK1, AMPD3, ANGPT1, ANKRD12, ANKRD17, ANXA1, ANXA3, AOC1, AP1G1, AP3D1, APCS, APOD, APP, APPL2, AQP3, ARG1, ARG2, ARHGEF7, ARID4A, ARIH2, ARMC6, ARRB2, ASXL1, ATAD5, ATG5, ATG7, ATP11C, ATP5IF1, AXL, AZI2, BACH2, BAG6, BAIAP2L2, BAK1, BANK1, BAP1, BCL10, BCL3, BCL6, BLK, BLOC1S6, BMP4, BMP6, BMPR1A, BNIP3, BRAF, BST1, BTK, C1QB, C1QBP, C1R, C1S, C2, C3, C3AR1, C5, C5AR1, C6, C7, C8A, C9, CACNA1C, CACNA1F, CACNB3, CACTIN, CADM1, CALCOCO2, CALCR, CALR, CAMK1D, CAMK4, CAMSAP2, CARD11, CARD9, CASP8, CASP9, CAV1, CBFA2T3, CBFB, CCDC134, CCDC88B, CCL21, CCL28, CCL5, CCN3, CCN4, CCNB2, CCND3, CCR1, CCR10, CCR4, CCR6, CCR7, CCR8, CCR9, CD101, CD151, CD180, CD200, CD247, CD248, CD28, CD36, CD3E, CD40LG, CD47, CD74, CD79A, CD79B, CD81, CDC37, CDC42, CDC42EP2, CDC73, CDIN1, CDK13, CDK6, CDKN1A, CEBPA, CEBPE, CEBPG, CFD, CFP, CH25H, CHD7, CHRNA4, CHRNB2, CIAO3, CIAPIN1, CIB1, CLDN18, CLEC4E, CLPTM1, CLU, CNN2, CNOT4, CNR2, CNTFR, COCH, COL3A1, COLEC11, COLEC12, CORO1A, CREB1, CREBRF, CRIP2, CRK, CRKL, CRTAM, CSF1R, CSF3, CST7, CTLA4, CTNNBIP1, CTPS1, CTR9, CTSC, CTSE, CTSH, CUEDC2, CUL4A, CX3CR1, CXCL14, CXCL8, CXCR3, CXCR4, CXCR5, CXCR6, CYBA, CYLD, CYP26B1, CYP27B1, CYSLTR1, DAB2IP, DAPK1, DAPK2, DAPK3, DBH, DCAF1, DCAF15, DCLRE1C, DCST1, DCSTAMP, DDIT4, DDOST, DDX1, DDX21, DDX41, DENND1B, DHCR24, DHTKD1, DHX36, DHX58, DLG1, DLG5, DMTN, DNAI4, DNAJB9, DNASE1, DNASE2, DOCK1, DOCK2, DPEP1, DPP4, DRD2, DRD3, DRD4, DTX1, DUSP1, DUSP10, DYRK3, DYSF, EBI3, EEF2, EFNA2, EFNB3, EGR1, EGR3, EIF2AK1, EIF2B2, EIF2B3, EIF2B5, EIF4E, EIF6, ELANE, ELMOD2, EMILIN1, EMP2, ENDOU, ENPP1, ENPP2, ENPP3, EOMES, EP300, EPAS1, EPB42, EPG5, EPHA2, EPHB3, EPHB6, EPO, EPOR, EPRS1, EPS8, EPX, ERAP1, ERBB2, ERBIN, ERCC2, EREG, ETS1, ETV6, EXO1, EXOSC3, EXOSC4, EXOSC5, EZR, F11R, F7, FAM107A, FANCD2, FARP2, FASLG, FASN, FAXDC2, FBN1, FBXO32, FBXO38, FBXO7, FBXO9, FBXW7, FCER1G, FCN1, FER, FES, FFAR2, FGA, FGB, FGF10, FGR, FIBIN, FKBP1B, FLI1, FLOT1, FLOT2, FLT3, FLVCR1, FOS, FOXE1, FOXF1, FOXJ1, FOXL1, FOXN1, FSHB, FST, FUT9, FYN, FZD4, FZD5, FZD7, FZD9, G6PD, GAB2, GABRB3, GABRG2, GALNT2, GALT, GAS6, GATA1, GATA2, GATA3, GBF1, GCH1, GFI1, GHR, GLI3, GLMN, GLO1, GOLPH3, GOT1, GPAM, GPATCH3, GPC3, GPER1, GPLD1, GPNMB, GPR15, GPR17, GPR18, GPR183, GPR55, GPR75, GPR83, GPS2, GPX1, GRAMD4, GRN, GSN, HAND2, HAS2, HCLS1, HDAC6, HELLS, HES1, HEXIM1, HFE, HIF1A, HK1, HLA-DMA, HMCES, HMGB1, HMGB2, HNRNPU, HOXA3, HOXA5, HOXA7, HOXB3, HOXB4, HOXB6, HOXB7, HPX, HRAS, HRH1, HSD3B7, HSP90AB1, HSPA9, HSPD1, HYAL2, IDE, IFIH1, IFT54, IGF1, IGF1R, IGF2, IHH, IKBKE, IKZF1, IKZF3, IL10, IL12A, IL12B, IL15, IL17A, IL17D, IL17RA, IL17RC, IL17RD, IL1RAP, IL20, IL20RB, IL23A, IL25, IL36RN, IL38, IL5, IL5RA, IL6R, IL6ST, IL7R, ILF2, IMPDH1, INHBA, INPP5D, IPO7, IRAK1, IRAK1BP1, IRAK2, IRAK3, IREB2, IRF1, IRF2, IRF2BP2, IRF5, IRF8, IRS2, ISG20, ITCH, ITFG2, ITGA1, ITGA4, ITGA6, ITGAL, ITGAM, ITGAV, ITGAX, ITGB1, ITGB2, ITGB7, ITK, ITM2A, ITPKB, JAG1, JAG2, JAGN1, JAM2, JAM3, JARID2, JCHAIN, JUN, JUNB, KAT2A, KAT6A, KAT7, KAT8, KCNAB2, KCNJ8, KCNN4, KCP, KDELR1, KIF5B, KIT, KITLG, KLF10, KLF4, KLF9, KLK5, KLK7, KMT2E, KMT5C, KYNU, L3MBTL3, LAMP1, LBR, LCP1, LCP2, LDB1, LDLR, LEF1, LEO1, LEP, LEPR, LFNG, LGMN, LGR4, LIF, LIFR, LIG4, LMO4, LOX, LPXN, LRCH1, LRRC17, LRRC19, LRRC32, LRRK1, LSM14A, LY86, LYAR, LYN, LYST, MAEA, MAFB, MALT1, MAP2K1, MAP3K14, MAP3K7, MAPK1, MAPK14, MAPK3, MAPK8IP1, MAPKAPK2, MAPKAPK3, MARCHF1, MARCHF7, MASP2, MBL2, MCM3AP, MCOLN2, MCU, MED1, MED11, MEF2C, MEIS1, MEIS2, MERTK, MFAP5, MFHAS1, MFNG, MID2, MIF, MITF, MKNK2, MLLT3, MMP14, MMP21, MMP28, MMP8, MOSPD2, MOV10, MPO, MPP1, MRC1, MS4A1, MSH2, MSH6, MSMP, MSN, MSRB1, MST1, MSTN, MTDH, MTURN, MUL1, MYB, MYD88, MYH9, MYO18A, MYO1C, MYO1E, MYOD1, MZB1, NBN, NCAPH2, NCBP3, NCK1, NCK2, NCOA6, NCSTN, NDFIP1, NDRG1, NFAT5, NFATC2, NFKB2, NFKBIZ, NHEJ1, NHERF4, NKX2-3, NLRC3, NLRX1, NOD1, NOD2, NONO, NOP53, NOS2, NOS3, NOTCH1, NOTCH2, NPAS4, NPLOC4, NR1D1, NR1H3, NR1H4, NR3C1, NR4A3, NRROS, NSD2, NTRK1, NUDT21, NUP85, OAS1, OAS2, ONECUT1, OSTM1, OTOP1, OTUD4, OTUD7B, OTULIN, P2RY12, P4HTM, PABPC4, PADI2, PAFAH1B1, PAG1, PARK7, PARP3, PATZ1, PAWR, PAX1, PAXIP1, PBX1, PCID2, PDE12, PDE1B, PDE4B, PDE4D, PDGFB, PECAM1, PELI1, PGLYRP4, PGM3, PHB1, PHLPP1, PHPT1, PIANP, PIAS3, PIBF1, PICALM, PIGR, PIK3AP1, PIK3CD, PIM1, PIR, PKN1, PKNOX1, PLA2G1B, PLA2G2F, PLA2G6, PLA2G7, PLCB1, PLCG1, PLCG2, PLEK, PLEKHA1, PLG, PLP2, PLSCR1, PNP, POLB, POLR3A, POLR3B, POLR3C, POLR3D, POLR3F, POU2F2, POU4F1, PPARG, PPARGC1B, PPP2R1A, PPP3CB, PRDM1, PRDX1, PRDX2, PRDX3, PREX1, PRF1, PRKAR1A, PRKCA, PRKCD, PRKCQ, PRKCZ, PRKD2, PRKDC, PRLR, PRMT1, PRR7, PRRC2C, PSEN1, PSMB10, PSMB4, PSMB9, PSME1, PSPC1, PTAFR, PTGER4, PTK2B, PTN, PTPN6, PTPRJ, PTPRQ, PTPRS, PTPRZ1, PTX3, PUM1, PUM2, PURA, PUS7, PYDC1, PYGO1, RAB10, RAB11FIP2, RAB27A, RAB29, RAB33A, RAB35, RAB3B, RAB3C, RAB4A, RAB6A, RAB7B, RAB8B, RAC1, RAC2, RAF1, RAG1, RAG2, RAPGEF2, RARA, RARG, RARRES2, RASGRP1, RASSF2, RB1, RBCK1, RBFOX2, RBM15, RBM47, RBP1, RBPJ, RC3H1, RC3H2, RELB, REST, RET, RFTN1, RGCC, RHBDD3, RHOH, RIGI, RIOK3, RIPK1, RIPK2, RLIG1, RNASEL, RNF125, RNF216, RNF26, RNF41, RO60, ROCK1, ROGDI, ROMO1, RPS17, RPS6KA3, RRAS, RSAD2, RTKN2, RTN4, RUNX2, S100A14, S1PR1, SAMHD1, SART1, SART3, SASH1, SASH3, SATB1, SBDS, SBNO2, SCAP, SCARB1, SCG2, SCIN, SCRIB, SDC4, SELE, SELENOK, SELENOS, SEMA4A, SEMA7A, SENP1, SERINC3, SERINC5, SERPINE1, SERPING1, SFPQ, SFRP1, SFRP2, SFTPD, SH2B2, SH2B3, SH2D1A, SH3KBP1, SH3PXD2A, SHFL, SHH, SHLD2, SHMT2, SIAE, SIGIRR, SIN3A, SIRT1, SIX1, SIX4, SKAP1, SKIC8, SKP2, SLC11A1, SLC11A2, SLC12A2, SLC23A3, SLC25A38, SLC26A6, SLC37A4, SLC46A2, SLC4A1, SLC7A11, SLC7A2, SLC8B1, SLC9B2, SLIT2, SLIT3, SMAD3, SMAD5, SMAD6, SMAD7, SNX10, SNX4, SOCS5, SOS1, SOX11, SOX13, SOX30, SOX4, SOX6, SOX9, SP3, SP7, SPHK1, SPI1, SRC, SRF, STAP1, STARD7, STAT1, STAT2, STAT3, STAT6, STING1, STK10, STK11, STK3, STK39, STK4, STX4, STX7, STX8, STXBP1, STXBP3, STXBP4, SUCNR1, SUPT6H, SUSD4, SWAP70, SYK, SYNCRIP, SYT11, TAFA4, TAL1, TARBP2, TBK1, TBX1, TCF21, TCF3, TCIRG1, TCTA, TEC, TENT2, TESC, TET2, TFAP4, TFE3, TFEB, TFRC, TGFB1, TGFB2, TGFB3, TGFBR1, TGFBR2, TGFBR3, THBS1, THBS4, THEMIS, THOC1, THOC5, THRA, THY1, TIPARP, TIRAP, TKFC, TLR10, TLR2, TLR3, TLR4, TLR5, TLR6, TLR7, TLR8, TLR9, TMEM106A, TMEM178A, TMEM98, TMOD3, TNF, TNFAIP1, TNFAIP3, TNFRSF11A, TNFRSF21, TNFSF10, TNFSF11, TNFSF12, TNFSF13B, TNFSF14, TNFSF15, TNFSF8, TNIP1, TNIP2, TOB2, TOLLIP, TOP2A, TOPORS, TOX, TP53, TP53BP1, TPO, TRAF2, TRAF3, TRAF6, TRIB1, TRIM10, TRIM11, TRIM13, TRIM14, TRIM15, TRIM26, TRIM28, TRIM32, TRIM35, TRIM62, TRIM8, TRPM2, TRPM4, TSPAN2, TSPAN4, TSPAN6, TTBK1, TTC4, TTC7A, TUSC2, TUT4, TWSG1, TXK, TXLNA, TYR, TYRO3, TYROBP, UBASH3A, UBASH3B, UBD, UBE2K, UBQLN1, UFD1, UMOD, UNC13D, UNC93B1, UNG, VAMP3, VAMP7, VAMP8, VAV1, VAV3, VEGFC, VEGFD, VIM, VPS26B, VSIR, VTCN1, WASF2, WDR1, WHR1, WNK1, WNT1, WNT10B, WNT2B, WNT3A, WNT4, WNT5A, XBP1, XCR1, XRCC5, XRCC6, YTHDF1, YTHDF2, ZAP70, ZBTB1, ZBTB16, ZBTB46, ZBTB7A, ZBTB7B, ZC3H12A, ZEB1, ZFAT, ZFP36, ZMIZ1, ZMPSTE24, ZMYND11, ZNF335, ZNF385A, ZNF580, ZP4, ZYX
